Paper: PMC9181148
Source: Rummagene, which extracts columns of genes from supplementary tables. Genes are given as human symbols even where the study used another organism, and not in the table's order.

Column: ijms-23-06337.nxml--Gene_Accession
Genes (9): VEGFA HDAC1 SPP1 CXCL8 GAPDH IL33 NGF CCN1 KEAP1
